Gene lists read by software from the paper's tables and supplementary files (Rummagene). Names were converted to human gene symbols, whatever the organism studied; row order is not kept.

Genes (32): ALOX12, ARHGAP6, BLK, CAVIN2, CD19, CDK2AP1, CLU, CTDSPL, EHD3, FAXDC2, FCRL2, GNAZ, GP1BA, GP6, GUCY1B1, H2BC12L, ITGB3, ITGB5, LTBP1, MAX, MPL, MPP1, P2RX5, PARVB, PF4, PPBP, PRKAR2B, PROS1, SEL1L3, SELP, SPARC, TUBB1
Column: 12883_2025_Article_4231.nxml-Table_2-Gene_Symbol

Paper: PMC12210466
